Paper: PMC5923024
Gene lists read by software from the paper's tables and supplementary files (Rummagene). Names were converted to human gene symbols, whatever the organism studied; row order is not kept.

Column: 12864_2018_4679_MOESM7_ESM.xls-S_TAB_4_common_DEG-Table_S4
Caption: higher number of modulated genes (n = 545) with respect to biomass (n = 40**7**)  Table S4. Fold change of genes differentially expressed by the exposure to both diesel and biomass UFP. (XLS 67 kb)
Genes (70): AHRR, AIFM3, ANKDD1A, BMAL2, C15orf62, C1QTNF2, CATSPERB, CGNL1, CHAC1, CORO7, CRIM1, CRX, CYP1A1, CYP1B1, CYSRT1, DAPP1, DNAJC22, DOC2A, EPGN, GBGT1, GCOM1, GLI1, GLYATL2, GNL3L, GPX7, GREM1, GSPT2, IL15, IL1B, IL24, ITGA11, ITIH4, KHDC1, KLRC3, LRRC66, MMP28, MT2A, MYO7A, NPTX1, NTF4, OASL, P2RY1, P2RY11, PCDHGA9, PLEKHA2, POMK, PRDM1, PWWP3B, RAB5IF, RALGAPA1, REP15, RNF144A, ROMO1, RPL27, RPL36, RPLP2, RPS12, RPS15A, SCG5, SESN2, SHISA2, SLC16A10, TIPARP, TMEM121B, TMEM156, TMEM8B, TNFSF9, TPRA1, UGT8, VIPR1

Column: 12864_2018_4679_MOESM14_ESM.xls-S_TAB_9_Network_Nodes-Unnamed_1
Caption: 576 interactions, mainly representing “expression regulation”, “activation” and “phosphorylation” types of regulation (Additional file **14**)  Table S9. Biological interactions of genes from network analysis (Fig. 4 and Additional file 15: Figure S6) according to the Reactome FI database; for each interaction, the type of regulation and the score are indicated. Scores range from 0 to 0.99 for predicted while are equal to 1 for manually annotated interactions. (XLS 123 kb)
Genes (133): ADM2, ADRB2, AHRR, AKAP12, AKR1C2, ALDH1A3, ALDH3A1, ANKRD1, AOC3, AP4B1, AP4M1, ATF4, ATOH8, BCL2L1, BDNF, BMF, BNIP3, BNIP3L, CAV3, CCL5, CCNL1, CDH6, CDKN1A, CDKN1B, CEBPB, CSF3, CTNNB1, CTSL, CXCL2, CYFIP2, CYP1A1, CYP1B1, DKK1, DLG4, ECM2, EED, EFEMP1, EGR1, ENO2, EP300, EREG, ESR1, FGF1, FGFR2, FHL1, FOSL1, FOXC2, FRK, FTH1, GATA6, GCLC, GCLM, GFRA1, GLI1, GNG2, GPX7, GRB2, HDAC4, HES1, HIF1A, HMOX1, IER3, IFNGR1, IGFBP1, IGFBP3, IL15, IL1A, IL1B, IL1R1, IL23A, IL24, IL6, ITGB1, ITIH3, JUND, KDR, KLF10, KLF4, KLF9, KLRK1, KRAS, LTB, MAFF, MAPK1, MAPK8, MLXIPL, MMP1, MMP9, MT2A, NDRG1, NFE2L2, NFIB, NFKB1, NGF, NQO1, NRG1, NRP1, PDE4D, PDE5A, PDK1, PHLDA1, PMEPA1, POU2F1, PRDX1, PRKACA, PTK2, PTPRJ, RAD21, RARA, ROR1, RUNX2, RUNX3, S100A11, S1PR1, SERPINB2, SESN2, SLC7A11, SLC7A5, SMAD3, SNAI2, SOX17, SP1, SPINT1, SPRY2, STAM, STAT3, TCF7L2, TFAP2A, TNFAIP3, TNFRSF4, TNFSF9, UBA52, UBC

Column: 12864_2018_4679_MOESM14_ESM.xls-S_TAB_9_Network_Nodes-Unnamed_2
Genes (116): AP4M1, BDNF, BMF, BNIP3L, CAV3, CDKN1B, CEBPB, CTNNB1, CXCL2, DYSF, EED, EGR1, EP300, EREG, ESR1, FGFR2, FHL1, FOSL1, FRK, GATA6, GCLM, GDA, GFRA1, GLI1, GNG2, GRB2, GREM1, HDAC4, HES1, HIF1A, HMOX1, IFNGR1, IGF2BP2, IGFBP1, IGFBP4, IL15, IL1A, IL1B, IL1R1, IL23A, IL24, IL6, ITGB1, ITIH4, JARID2, JUND, KDR, KLF10, KLF4, KLRK1, KRAS, LIF, LTB, LUM, MAPK1, MAPK8, MLXIPL, MMP1, MMP9, NFE2L2, NFIB, NFKB1, NGF, NQO1, NR3C2, NRG1, NRP1, P2RY1, P4HB, PCSK6, PDE4D, PDK1, PHF11, POU2F1, PPP1R15A, PRDM1, PRDX1, PRKACA, PTK2, PTPRJ, RAD21, RARA, RECK, ROR1, RUNX2, RUNX3, S1PR1, SCN5A, SERPINB2, SERPINF1, SESN2, SLIT3, SMAD3, SNAI2, SOX17, SP1, SPINT1, SPINT2, SPRY2, SRXN1, STAM, STAT3, TCF7L2, TFAP2A, TGIF1, THBS2, TNFAIP3, TNFSF4, TPM1, TXNIP, TXNRD1, UBA52, UBC, ULBP1, VEGFA, WNT5A

Column: 12864_2018_4679_MOESM11_ESM.xls-S_TAB_7_masigpro-Table_S7
Caption: exposed to diesel and biomass UFP, respectively, at a 95% confidence level (Additional file **11**)  Table S7. Genes identified by maSigPro as differentially modulated in time during the exposure to biomass or diesel UFP, respectively. (XLS 66 kb)
Genes (197): ACADSB, ADCY7, AEN, AHRR, AJUBA, AKIP1, AMD1, AMOTL2, ANKFY1, ANKRD54, ANKZF1, AP3S1, AP4B1, ARHGAP21, ARHGAP35, ARIH2, ATXN1, BLMH, C1QBP, C6orf120, C6orf132, C8orf58, CASP3, CDPF1, CDYL, CEP126, CHMP1B, CNBP, COPS4, CRAMP1, CRIM1, CSNK2B, CSTF2, CXCL2, CYP1A1, CYP1B1, DCAF7, DDAH1, DNMT3B, DYRK3, EIF2B1, EIF4EBP2, EIF4H, ELL2, EMC8, ENOPH1, EPGN, FAM167A, FAM216A, FBXO21, FBXW8, FN1, GCLC, GCLM, GCSH, GEMIN8, GINS1, GNL3L, GPCPD1, GPR155, GREM1, GTF3C4, HASPIN, HCCS, HIGD1A, HMGN1, HMOX1, HSPBAP1, IFI27L1, IFT88, IL24, IL6, IL6ST, IRAK2, KBTBD6, KCTD7, KHNYN, KIF27, KIN, KLF3, KLHL2, LARP4B, LEMD3, LIF, LLPH, LRATD2, LUZP1, M6PR, MAFF, MAPKAPK2, MBD2, MLX, MOAP1, MRPL13, MRPL3, MSH2, MYL12B, NAA20, NAT9, NDE1, NDUFAF2, NFE2L2, NIPA2, NOL9, NOP14, NPTX1, NR1H3, NUP37, NUP54, ODC1, OXCT1, PCLAF, PDE12, PDE8A, PDHA1, PDK3, PHACTR3, PHF3, PHF5A, PLEKHA7, POLDIP2, PPME1, PPP1R15A, PPP2CA, RALGPS2, RASSF9, RBM4B, RMI1, RNF19A, ROR1, RPN1, RSBN1L, RTRAF, SEH1L, SERBP1, SERPINB2, SHISA2, SHISAL1, SLC38A1, SLC7A11, SLX4, SMAD7, SMARCD1, SNRPC, SOX9, SRSF9, SRXN1, SS18L2, SSBP1, STARD5, STC2, STEEP1, STK16, SYNGAP1, TAF12, TARS3, TBPL1, TENT5A, TFG, TGIF1, TICRR, TIPARP, TMCO1, TMED9, TMEM156, TMEM185B, TMEM62, TNFAIP3, TOM1L2, TPM1, TRIM32, TRMT2B, TTC39C, TXNRD1, UBE2D2, UCP2, USP43, USP49, VEGFA, WDR89, YTHDF1, YTHDF2, ZBTB18, ZBTB4, ZBTB48, ZFYVE19, ZHX2, ZNF256, ZNF502, ZNF510, ZNF526, ZNF529, ZNF605, ZNF740, ZNF766, ZNF821, ZSCAN30

Column: 12864_2018_4679_MOESM13_ESM.xls-S_TAB_8_geneForNetwork-Table_S8
Caption: enrichment of significantly enriched gene sets in at least one time point (Additional file **13**)  Table S8. Detail of the filtering criteria for each of the DEGs from network analysis (Fig. 4); for each gene, the number of significant time points, presence in the core enrichment of the selected GSEA hallmarks or the number of Pubmed publications with cardiovascular diseases, lung cancer, or lung diseases terms are indicated. (XLS 78 kb)
Genes (122): ADM2, ADRB2, AHRR, AKAP12, AKR1C2, ALDH1A3, ALDH3A1, ANKRD1, AOC3, AP4B1, ATF4, ATOH8, BCL2L1, BDNF, BMF, BNIP3, BNIP3L, CCL5, CCNL1, CDH6, CDKN1A, CDKN1B, CSF3, CTSL, CXCL2, CYFIP2, CYP1A1, CYP1B1, DKK1, DYSF, ECM2, EFEMP1, ENO2, EREG, FGF1, FGFR2, FOSL1, FOXC2, FRK, FTH1, GATA6, GCLC, GCLM, GDA, GFRA1, GLI1, GPX7, GREM1, HES1, HMOX1, IER3, IFNGR1, IGF2BP2, IGFBP1, IGFBP3, IGFBP4, IL15, IL1A, IL1B, IL1R1, IL23A, IL24, IL6, ITIH4, JARID2, KDR, KLF10, KLF4, KLF9, LIF, LTB, MAFF, MLXIPL, MMP1, MT2A, NDRG1, NFE2L2, NFIB, NQO1, NR3C2, NRG1, NRP1, P2RY1, PCSK6, PDE4D, PDE5A, PDK1, PHF11, PHLDA1, PMEPA1, PPP1R15A, PRDM1, PTPRJ, RECK, ROR1, RUNX2, RUNX3, S100A11, S1PR1, SCN5A, SERPINB2, SERPINF1, SESN2, SLC7A11, SLC7A5, SLIT3, SNAI2, SOX17, SPRY2, SRXN1, TFAP2A, TGIF1, THBS2, TNFAIP3, TNFSF4, TNFSF9, TPM1, TXNIP, TXNRD1, ULBP1, VEGFA, WNT5A
